Gene lists read by software from the paper's tables and supplementary files (Rummagene). Names were converted to human gene symbols, whatever the organism studied; row order is not kept.

Genes (8): AQP1, GAPDH, IL6, PPARGC1A, PTGIS, RGCC, RORA, VEGFA
Column: 13287_2022_2897_MOESM1_ESM.docx-2-Gene
Caption: separately transfected with si-SNHG8 and si-NC, using Lipofectamine 3000 (Invitrogen, Carlsbad, California, USA) at **1**  Additional file 1. The sequence of siRNAs and primers used in the study

Paper: PMC9166574
